Paper: PMC8925308
Source: Rummagene, which extracts columns of genes from supplementary tables. Genes are given as human symbols even where the study used another organism, and not in the table's order.

Column: txac022.nxml--Gene_name
Caption: potential candidate genes. Two of these genes (ENSBTAG00000048983 and FBXW7) are located on BTA17 (**Table 6**)  Potential candidate genes related to the identified single-nucleotide polymorphisms (SNP) associated with direct (d) and maternal (m) genetic effects on birth weight (BWT), 200-d weight (200dW), 365-d weight (365dW), and intra-muscular fat content (IMF) traitsP-valueHS3ST1BBOX1ENSBTAG00000048983FBXW7TUBB2ATUBB2BSHROOM3ZNF609PECAM1TEX2NOL10ODC1SMG6FRKTMEM182SEC11AENSBTAG00000052399VWC2LBMP7TMEM132DUBE2Q2CHRNB4GRHL2FGAFGBCTNNA3
Genes (24): BBOX1, BMP7, CHRNB4, CTNNA3, FBXW7, FGA, FGB, FRK, GRHL2, HS3ST1, NOL10, ODC1, PECAM1, SEC11A, SHROOM3, SMG6, TEX2, TMEM132D, TMEM182, TUBB2A, TUBB2B, UBE2Q2, VWC2L, ZNF609
